Paper: PMC9393411
Source: Rummagene, which extracts columns of genes from supplementary tables. Genes are given as human symbols even where the study used another organism, and not in the table's order.

Column: DataSheet_1.docx-4-Official_Gene_Symbol
Caption: sequence and length to the miRNA itself and were obtained from Macrogen, Korea ( **Supplementary Table 1**)  Click here for additional data file
Genes (116): SEMA3A SPACA1 ENTPD1 ALDH1L2 XRCC5 ETV1 DIP2B DENR ZFR TFAP2B RPS6KA3 PALLD NUS1 CHIC1 DLC1 TMEM220 ANTXR1 TMEM209 ARL9 ZNF644 BCL11A KRABD1 LPP PCDH11Y PMS2 MMP16 MAP3K2 TAOK1 ASF1A CHAC2 AKTIP WDR35 PPARGC1B SNX27 RRAS2 REV3L HMX2 ERG FGF12 SLC24A2 PMP2 PLA2G12A CYP7A1 AIMP1 PBRM1 ZC3H12B MAB21L1 TOMM20 SRSF2 NAALADL2 FNDC3B DYNLT1 UBE2V2 YIPF6 DDIT4 GOLGA1 SCML4 LIFR RAB22A SETD9 FGF7 IGF1 ROCK2 AFTPH GABRB3 POU3F2 NHSL1 FOXC1 ZNF441 LRP6 AKAP4 KLHL9 RBM39 RMND5A TSLP ARID4B RBMS1 ATP2C1 RGS7BP TMEM170B PTGES3 BACH2 C10orf90 XPO4 KCNJ13 APBB2 PRDM4 SMAD2 DEFB110 UBE2Q2 TRAPPC3L TNFSF14 OSTN TEX30 ZZZ3 EFHC1 TNFSF10 KMT2C DMD SLC44A1 EPB41L4B ZBTB10 INO80D ARHGAP5 GRB2 DLK2 ZFPM2 EFNB2 SLC2A1 GLRA2 GPM6A SPOPL KRTAP13-1 GTPBP2 ARF1 PPP6R3
